Source: Rummagene, which extracts columns of genes from supplementary tables. Genes are given as human symbols even where the study used another organism, and not in the table's order.

Genes (12): KIF11, KIFC1, KIF18A, KIF20A, KIF23, KIF4A, KIF18B, KIFC2, KIF26B, KIF14, KIF15, KIF3C
Column: v1.xml-Table_1-Kinesin

Paper: PMC13564715
